Paper: PMC9208368
Source: Rummagene, which extracts columns of genes from supplementary tables. Genes are given as human symbols even where the study used another organism, and not in the table's order.

Column: v1.xml-TABLE_2-Chr_e
Genes (11): SLMAP, NDFIP2, ZNF385A, CCDC146, ATL2, AGA, ATPAF2, IFRD1, ZFR, SNTG2, SIRPD

Column: v1.xml-TABLE_3-Unnamed_0
Genes (5): SLMAP, SIRPD, CCDC146, ATL2, ZNF385A
